Paper: PMC6416318 (part 1 of 2)
Gene lists read by software from the paper's tables and supplementary files (Rummagene). Names were converted to human gene symbols, whatever the organism studied; row order is not kept.

Column: 41467_2019_8976_MOESM10_ESM.xlsx-HubGenes-hubs
Caption: performed to detect the genes with the highest intramodular connectivity (called hubgenes; Supplementary Data **7**)  Supplementary Data 7
Genes (16): SSBP1 SDF2L1 PDE4A GPM6B RIN3 RHOB SND1 GAPDH NAP1L1 MRPL44 SERPINB8 PPARGC1B RPS6KA5 CACNB2 ANPEP PLXNA1

Column: 41467_2019_8976_MOESM10_ESM.xlsx-darkmagenta-Unnamed_1
Caption: performed to detect the genes with the highest intramodular connectivity (called hubgenes; Supplementary Data **7**)  Supplementary Data 7
Genes (1252): FMO2 SCYL1 NMT2 C1orf226 LMO4 HMOX1 CAMK1D CEP112 LTA4H RASD2 PLEKHF2 ABL1 HTR7 PLEKHB2 MTIF2 FMO5 BKGD COXFA4L2 MOV10L1 MYL6 SHARPIN SIRAL1 GHDC ST6GALNAC3 GDI1 PRKCH EIF4EBP2 MYO1E PMFBP1 ADGRL1 OPN3 NAA20 KIAA1143 CDADC1 LRRC37A TXNDC17 HSD17B12 ACAA2 REEP3 SUSD3 PET100 TLNRD1 EHBP1 VIPAS39 OPTN RNF167 GSR PAIP2B ANKHD1-EIF4EBP3 PATJ GNAQ PRMT6 MAT2B LOXL3 PDLIM7 NAV2 SPR ZNF777 SLC26A11 TXNRD1 BCAR3 HNRNPLL GYPC ASF1A CANX PFKP GAN FBXO6 XRCC5 DOCK3 BCAT1 IARS2 LYPLA2 CWC22 UBL3 UBFD1 NEK6 PEBP1 KDM1A CD81 EFL1 TMEM106B LGALS3 TRO NPEPPS ALDH1A2 TRIB2 CPAMD8 PEX12 SSRP1 SHROOM1 STK40 PLBD2 SDHD TCF12 ATP1B3 SORL1 SFXN3 ATP5MK AGAP3 UBR7 RUFY2 VPS45 RP9 FASTKD2 LANCL2 RSRC1 SSH1 MDH1 PREPL COL1A2 GNA12 A2M BMPR2 FN1 TBK1 NPIPA1 UROS CXXC5 HDAC1 DSTN MDFIC NDUFA6 CD68 DOCK4 ECHDC1 GBE1 STARD13 MTCL1 SCARB2 NPTN GABARAPL2 KLF11 PIBF1 CORO1B FAM135B NF2 FABP5 CDR2 FIS1 ARHGAP10 TSTD1 FBXO32 MARCHF8 CDIN1 KBTBD3 LDHD RFC1 BEX5 AP2B1 NAP1L1 UHMK1 SGCB KCNN4 RRAGD ZNF697 OSGIN2 THOP1 CLIP2 BLCAP FAM199X TLR4 MSR1 DCUN1D4 CACNB1 ARAP3 CHCHD4 SECISBP2L PADI1 ASB2 SNRPG CSF1 EXOC2 TSN ATP6V1B2 CYP27A1 AP5M1 HAUS8 WDR35 RWDD4 AGPAT5 PC SDC4 BBS7 DR1 UBAC2 NR3C1 APOBEC3C NUPR1 PLPBP MST1 OSTM1 NFATC1 PEX3 SNAP29 STARD7 CERT1 FAM3C PITPNB TRNAU1AP SLC44A1 LGALS9 FARP1 SGPL1 DENND2D PITPNM3 WARS1 TCEA1 XIRP1 KLHDC1 SNX30 GRN TEX261 RBM42 SMAD3 CLDN1 BNC2 GATAD2A PCMTD2 BRCA1 COL8A2 ATP5MF TPRG1L SET FAM20C CD47 VAPB USP2 PDCD2 PRKACB GTF2IRD1 NDUFAF3 B3GALNT1 UBE2I COPA TOPBP1 RPGR GET3 FAABTP CPNE2 GALNT11 ANKRD54 CX3CL1 SEC22A SPDL1 CNOT6 RXRA OSBPL8 GPC4 REST SMG5 SP3 NME6 ABCC3 MESD NUP107 TMED2 ARL13B MEX3D MTCH2 ELAC1 DNAJC27 CD6 OSBPL1A TRMT5 KPNA4 ETFA GOLIM4 MTPAP AP4E1 PAQR5 GNG7 BRMS1 CHMP4B SAMHD1 METTL8 SGPP1 RND1 RAB22A ALCAM PCLO MMP19 NDUFS7 CPD KCTD7 SUMO1 PTPA PUDP MFAP1 PPARG CTSL PTER LPL PSMD13 NETO2 MAP4K4 ISOC1 AMFR PIK3CG TMEM237 PRPF40A C21orf91 KGD4 LPIN2 EFEMP1 BRI3 CPED1 PRKX MELTF GLTP AFDN ARID5B LITAF RDH13 HGF LYST ADM5 DNAJB5 JAM2 RNF10 PSD3 CD84 CHRNB1 ASAH1 ZYX TMEM134 SCAMP1 YIPF5 TAF6 SCOC FOXA1 ENKD1 PIK3C2A CTSD PSMA2 ARHGAP35 MCRIP2 PDE4DIP RND3 IGF2 SUSD1 MRPL22 PRR5L ESD HVCN1 VPS33B ITGAX HSD17B14 NR1D2 RSU1 SF3B4 DBI MAPK3 DIRAS1 CYB561A3 ZBTB7A CERS6 SNRPC NCEH1 DNAJC19 NCKAP5 TMBIM6 ARMC1 UQCRQ PDCD4 NBN NVL BRINP2 CALCOCO2 COPS4 TAOK3 BTN2A2 DAB2IP SNX12 SMC6 ELAVL1 SLC15A4 TNS1 PINX1 PPIE SULT1C2 BCAP31 GLOD4 EMCN PTPRCAP HS3ST1 FBXO31 CERK ILDR2 RB1CC1 GABRE PECAM1 NDUFA9 TGIF2-RAB5IF GRHPR LRRC42 NKIRAS1 SMAP1 BCL2L1 LIPA CS PALLD RIF1 MAPDA RASGRP3 MAP4K3 EIF5B SLC9A7 CHIC2 PLD2 RIOX1 MCUB ST13 DBR1 RPRD1B SNTA1 TMEM129 SUGT1 RPIA ZFYVE1 PSMB5 CAPRIN1 BMS1 ZDHHC5 ACTN1 LTBP2 EIF2D LGI2 RAB4A SKP1 HNRNPUL2 PRMT9 ZNF106 GNPDA1 MPC1 LYSMD4 C1orf198 DYNC2I1 DENND2C CHTOP CUL3 PLSCR4 HGSNAT TMEM169 CPSF2 TRPC1 RECQL MSN IL23A MMP2 SLC35F6 AKIP1 AASDHPPT TIMM10 RALB KIRREL1 MYOZ1 UBE2R2 WASL THAP4 RNASEH1 TOR3A KPNA3 ABT1 DGKH TRIM44 CCDC82 CABLES1 PSMD4 AZIN2 ZCCHC10 LONRF1 CCT4 RAB3GAP1 GXYLT1 ITPR1 ACADS BANP DPYSL2 PHLDA1 SMARCAL1 SMAD7 UBE2E1 SELENOW ALDH2 AKR7A2 PSMA6 CABIN1 CHRNA1 TNFAIP8 HSPA4 RGCC KLHL28 TLK2 G6PC3 PEA15 PLPP3 INKA1 SMC4 PERP STIP1 APOC1 MBIP CIAO2A ARFGEF2 UBE2D1 COLEC12 CBX7 POLR2G TMA7 CCDC106 PJA1 TXN2 LMBR1 TNPO1 UFC1 LRP12 CC2D2A ARMCX5 BIRC3 CENPB TANGO2 SEMA5A CTNNBL1 ALS2CL SEC62 MMP14 KIF16B CYRIB SACM1L USP42 EDNRA ST6GALNAC6 KHDRBS1 PCM1 SUPT16H PSEN1 MRPL45 MPZ TCF7L1 CXCL3 NPY1R RNFT1 CNST LIMS1 OXSR1 HSPB8 RNF19B STK17A SPICE1 ABHD17A TDRD6 BCAR1 VDAC2 COXFA4L3 CAMSAP2 RNASEK MYO9A KCNMA1 ATG7 HGH1 SLC15A3 SHOC2 CDC14A SLC2A11 HSD3B7 SMC3 COL1A1 ZNF669 SAV1 ATP9A FZD1 PARVA ZNF639 HLCS USP6NL ARAP1 PITPNC1 ST3GAL1 CTCF BSG SDHAF1 ZNF582 NAA30 UQCRC1 PPM1M ABI2 RAD21 CCT5 SPRING1 ARHGAP17 VAV2 APOC2 OAZ2 PIP4K2B MRPL39 RYK ANKRD10 CRKL DBT CNPPD1 GPHRA SLC36A4 NELFCD LCMT1 RRAGB CLEC17A RAB32 ANKH CXCL9 RAC1 TTC7B INPP5A COPB2 SMC1A HADHB HFE BMF ATP13A3 DPP4 WDFY1 HADH HNRNPF STRN MGST2 TRAF3IP2 SHMT1 ELP4 ANXA2 SNX9 PRELP URGCP CSNK1A1 TMOD3 VLDLR EXOC5 KAT8 ITPK1 ACRBP CCDC66 SLC35F5 GSDME RNH1 DHRS9 ZNF622 SNU13 ALKBH7 DAPK1 FAM168B MAP3K5 ARHGEF10L IPO13 SMC2 SAMSN1 PDS5A SLC71A2 SNRNP27 SOS1 CCDC71 CAPG FOXO3B IFNAR2 RIN2 SLC38A6 LGALS1 SLC25A33 RRAGC NRCAM ZNF470 POLR2F COL9A2 MRPS2 SHOX2 GABRB2 ZFR CDH23 ELAVL4 RNF7 TSPAN4 LIX1L KBTBD8 HINT1 SLAIN2 MIER3 PIH1D1 MGST3 EPN1 CD37 DCUN1D5 TWSG1 LRRC4 ADAM17 CHIT1 PPP1R3F RNF125 CUL2 LSP1 BRD10 JAK1 DNAJC21 LRIG1 DYRK3 KIF26B FCMR XXYLT1 RCSD1 COXFA4 NUP62 PPP2R5A FBP1 IFT54 MYL6B YWHAG XYLT1 FNTA RNF220 CMTM6 NUDC NUAK1 SEPTIN10 SUPT20H AXL ATP6V1D ASH2L KCNK13 LPAR1 CORO1C WAC TPR LILRA4 COIL VAT1 TIPE3 ZNF227 SORBS1 S100A13 ZNF37A FABP3 PLAU CYP2U1 IRAK1 NAB2 AGO1 N4BP1 ANXA7 SOS2 ZNF436 ASTE1 SQOR PRKAA2 WRN TMEM184C SETD2 RAPH1 GFM1 NDUFC2 CSDE1 CDV3 CPVL CA11 GPR137B CHI3L1 TTC1 DDX23 RASAL2 MPP1 RAPGEF3 TCEAL8 MKRN2 ZHX1 MAPK12 UBR5 RRP1B CCL5 RFC5 WDTC1 POLR1G HEYL MRPL4 PRR15 SLC37A2 GCC2 ZNF395 RAP2A MYO1D PSMC1 ZFYVE16 MAP2K2 TRIQK MLLT10 PLEKHH3 TREM2 CELSR1 TBC1D2 LYSMD2 PURA PALM2AKAP2 NR1H3 VEZF1 PID1 RAB5C SERPINF1 LIMK1 WDR1 LASP1 MACROH2A2 PTGES3 PLEKHO2 SEPTIN7 MITF DUSP22 GMEB2 TRIM14 SNX6 MTF2 OXR1 RFX2 PTMS DYNLL1 CFAP97 PPT1 FIG4 PLEKHG4 CNKSR3 LRPPRC ENSA ARB2A SRSF8 RPL36A-HNRNPH2 CD63 CPNE8 SDHAF3 KLF7 RAB2B SYF2 COX10 ATG4D MTHFD1 NCS1 RASSF3 GTF2H3 UNC13B FBXL17 KLHDC8B ZC3H15 GUCY1A1 CNRIP1 CSTB HAVCR2 APOBR SUMO2 BRK1 BAZ1B LARP7 EXOSC5 EMC4 SKAP2 YDJC ASAP1 NUDT15 LRRC8B PPP2CB ARRDC4 RBM23 TCEAL4 FAM241A SLC17A5 BLMH CIRSR AK3 XRCC6 RABGAP1 DCUN1D3 SEC61B RHOBTB2 RNF130 ODAD3 RGPD4 AKTIP MED21 EGFR MYH9 POR TVP23B SPART SYTL3 SEMA3C GPRIN3 YEATS4 CHCHD10 MRPL49 HAPSTR1 NTPCR ZDHHC24 SRPRB MAP3K2 TEX2 ARHGEF9 FPR3 MAP3K20 ILRUN ANXA5 H2AZ2 MCM2 ATRIP SNX5 CCDC28A COPRS SORD DCAF12 APMAP PPP2R5E TMEM167B PEMT PRKRA COQ10B ARFGAP2 ESCO1 VIRMA ANAPC5 SARAF DNAJC15 RETREG2 MSI2 TFDP2 CYFIP1 EDC4 ATP6V1F AMZ2 STX6 FRMD4B HS2ST1 TTC8 NR3C2 PTGR1 MSLN SCAF11 ZNF510 ESYT2 USPL1 ALDH3A2 MFHAS1 ZNF74 PTPN7 HMGCL ITGAV KLHL20 MTSS1 GAS7 CDC5L OSBPL3 SRPK2 GRK3 DDB1 GSK3A CCNY HNRNPA3 DCTD MINK1 MANBA EGLN1 PRDX1 ZC3H10 LYSET NDRG1 IDS PDPN MALT1 OLFML2A CHST7 FBXO27 LRRC39 HLA-E EML5 FGD1 MATK ELK3 PILRA FXYD5 CEP128 SEMA6D MOAP1 TPP2 CRTAP C6orf89 TRAF7 P2RX4 BPHL HAUS1 UBR2 SUMF1 ACTG1 SPIRE1 PDE8A PJA2 TMEM218 RABEPK LZTFL1 EI24 USP13 NRDE2 PCBD1 PPP2R5C CDS2 CHRNA7 HIPK1 SSU72 VIM SRP68 LCA5 SLC7A1 SDF2 HTATSF1 CYTH3 LRIG3 CD59 RPA1 HM13 CCRL2 FAM76A PNPLA4 HPGDS CEBPA RAP1GDS1 GATM SEC63 NDUFB2 ARHGAP6 ARCN1 ZNF32 BCL7C KIAA1191 ABHD2 TRHDE RAB10 KMT5B EMP1 GSTO1 EPS8 ANKRD13C SOCS6 DNAJA2 CDK17 RFC3 RAB7A CCL20 QPCT CWF19L2 PCYOX1 MRPS30 SALL1 ITGB1 COPS9 DUSP16 TMEM127 MATR3 ZKSCAN5 G0S2 FEZ2 MGLL NUDT21 INTS15 DENND4C PPP2R5D ALAS1 ATP6V1A SLC12A6 FAM107B ANKRD17 RHOQ PSMC5 PPP4R3B PGBD5 MAP7 DHX29 CLTC PAFAH1B1 TRIM37 KCNMB1 PRKAR2A WIPF2 CEP41 VEGFB PPID TDRD3 CTTNBP2NL TPCN1 TKFC PRCP XPR1 GLCE GALNT1 CTSZ CAVIN2 AHCYL1 KDSR FBXO8 ATP6V1E1 AKT1S1 IMPACT MAMLD1 A4GALT CXCL2 PCNP ABCA1 CLCN3 TSKU ARHGAP20 AP1S2 TENT2 HTRA2 RRAD CXCL10 CNBP IL6R SYNCRIP ZNHIT3 PANK2 ICAM4 ARHGAP18 GKAP1 TAB2 SMIM10L1 ARL14EP CDKN2B MICOS10 CA2 NEMP1 ATRAID TRAM1 UBL4A EEPD1 SNX24 TMEM192 GPRASP1 TNFRSF11B SCCPDH BYSL MGAT2 ASCL2 HSDL2 PDGFC IFIH1 DAGLA MTURN S100A1 PAG1 SGF29 TP53RK DDX52 PLEK TMEM64 PTPRG MBNL2 MAML2 SLC25A20 UROD RTTN ULBP1 DIABLO TEX30 TSR3 ACTL6A ZNF620 SCO1 TRMT112 CRYZ RMND5B LMO1 KIAA0930 TUBB6 UQCC1 IGFBP4 IFNB1 HEBP1 CREBRF ADGRD1 ACHE WWP1 GPNMB POLR2L MRPL14 TIMP2 IFT46 MEF2C ZNF576 ALG10 GNAS CHST1 RTN4 MRPL57 NOP10 PFDN1 LAMA3 ZFYVE21 CPM ERBIN KANK1 OLFM2 MGAT5 ZNF28 ERC1 ARC ZNF189 PIGU BTBD3 ARPC4 TMEM154 SUMO3 RNF11 WWP2 BLOC1S2 COQ4 C11orf58 TBCE BACE1 TNFSF4 GRINA FUBP3 PTGS1 CTDSPL EDN1 OLA1 FHL3 CBX1 LRRCC1 NPC2 RYBP FTL MRTFB CCNDBP1 HERPUD2 PDAP1 MLPH ATPSCKMT SLC47A1 CDC42 WDR44 UBE3A PLEKHM2 PTRHD1 PRICKLE2 MMRN1 LIF PAIP2 ZNF765 USP1 SPRY2 ACAT1 GID4 ADCY3 CARNMT1

Column: 41467_2019_8976_MOESM10_ESM.xlsx-lightsteelblue1-Unnamed_1
Caption: performed to detect the genes with the highest intramodular connectivity (called hubgenes; Supplementary Data **7**)  Supplementary Data 7
Genes (149): BAHCC1 RNF168 MLX TIMM17B CCNJ FKBP14 PHF20 BRD9 CD99L2 SAP130 MAGI3 TNIP1 TGOLN2 PTN CEP104 FAM156B IMPDH2 MMACHC ECI1 ALKBH3 POLR3B ITSN1 SLC39A7 LYN LDAH NECTIN1 GLYCTK LUC7L2 NAT10 ROCK2 ADRM1 DDX41 NUP153 MRPS26 TTLL4 BRCA2 DRC4 ICA1L CASC3 ENOPH1 ATP1B2 LARP1 MYG1 THAP9 CAPNS1 ZC3H7A MYORG RNF111 P4HB OXA1L CTH SLC10A3 DGKG C6orf120 SULF1 B4GALT3 NDUFB9 MSRA TAX1BP3 NFE2L1 CISD1 TAF1B UTP15 MPND DDHD2 NBEAL1 ATG101 CREB3L2 DIS3L2 ICAM5 DDN SELENOM MRPS10 GIGYF2 TDP1 PARD3B EXOC6B RIOX2 PNMA1 NOC4L DYNLL2 LAGE3 SORBS3 ARMCX3 GAS2L1 NDUFB8 LMAN1 MRPS18C ISLR ZNF584 HNRNPR SLC20A2 TANGO6 EMC8 RPL28 S100A10 ATRN PARL RDX LNPK FRZB PPP1R2 HMBS TIMM22 AAMP ECD MVK FYN FBXO48 ARHGEF3 TMUB1 PLCB3 PSMB4 MRPL3 ANAPC13 FUCA1 SHPRH HOXA1 DGUOK TMED7 PSMD8 NEDD1 ASNSD1 GOLGA5 TOLLIP STOML1 MLF2 IARS1 HEG1 POLD1 SARM1 VRK3 PLS3 RABGGTB UTP23 SSR2 AHI1 CDC42BPB SND1 SLC31A1 MAP1LC3B2 CHTF8 DVL1 ZNF865 TIMM23 PSMD9 SOX12 COX6C PLTP

Column: 41467_2019_8976_MOESM10_ESM.xlsx-darkslateblue-Unnamed_1
Caption: performed to detect the genes with the highest intramodular connectivity (called hubgenes; Supplementary Data **7**)  Supplementary Data 7
Genes (1163): ZNF598 INPPL1 PTBP2 SIGLEC10 GRK2 FZD2 RAB3D MLXIP HSPG2 TTC38 CLEC16A PODN UBA7 RASSF4 TOMM22 MTHFSD CORO7 FBXO10 CA8 CCDC40 RELL2 LAMA5 PABPC1L FCGR2A LZTS2 TRABD KLC1 MON1A C1QB ZNF513 NAT1 FCGBP CCDC32 SIN3A TNS2 SRGAP1 TNRC18 PRKCD SLC2A5 GPATCH1 DNAJC5 DHTKD1 TELO2 KLF9 GAA MVP RBM8A ZNF839 ORMDL1 VAMP1 NAV3 DCAF6 SECISBP2 MAPKBP1 C4B_2 DEPP1 RRP8 PLA2G6 NLRC5 DUS2 GATAD1 DSE PTPN13 TMEM80 ZNF619 SLX4 JAG2 TTC17 SUV39H2 APCDD1 PLXNA2 NUDT19 TSPAN33 ARHGAP22 MED12 RHOU WDR54 ABCG2 HECTD4 POLR3H NSUN6 GOLGA4 POMT2 HMBOX1 TIMP1 NOD1 FAM107A ZNF571 EHHADH RGL3 APOL6 SFT2D3 PIM3 AGO4 GPR155 SLC7A7 CARM1 MCPH1 DEF6 MTHFD2 RNF213 RAB23 NUDT12 OVGP1 IRF7 SYNGAP1 SRF CTNS NMNAT1 STK36 ZNF384 PIGN EREG DAAM1 MEGF6 C1orf162 RHOT2 RTEL1 ARSA SWSAP1 NPC1 MPIG6B GSDMD ELP5 BRWD1 TBC1D10A LETM1 CSGALNACT1 TADA2B UNK TRIP6 SARS2 P4HTM KDM7A POLD4 TMEM121B DOK3 DOP1A ZNF92 CIT USP15 NDUFAF8 BRAT1 TEK CEACAM21 CD14 SLC30A1 ARID5A IKZF2 IFI35 MYO15B PTPN6 GDF9 VPS52 ERG28 NAIP RP2 DDX19A DAXX VSIG4 TTC12 SPATA6 SLCO2B1 DENND3 MAP4K1 ATP11C ZNF467 SUSD6 SEC61A2 TM9SF4 MALL VPS9D1 DENND5B RIMOC1 GSTM3 DPP9 GMIP MAPK7 ARL17A SMOX TYSND1 H1-4 SEMA6B ZMIZ2 CALHM6 PCBP4 NECAP1 KCND1 EPHB4 DNAAF2 ZBTB17 DHRS12 CFAP410 BOP1 C11orf21 RAB27A SPDYE5 URB1 PIGO WDR90 FBXO33 POLM OTUD3 VPS11 VWA2 INO80E SLC8B1 EXT1 PEAK3 SOCS1 WAS ZFYVE28 QRICH1 C1GALT1C1 ARRDC5 SZT2 PTDSS2 MTBP GAS6 KLC2 ZNG1E HYI PARP16 CHTF18 CPLANE1 ZNF746 HDHD3 FRAT1 WFS1 MLLT6 EHBP1L1 GSPT2 HDAC6 NADSYN1 DOCK5 FBXO3 CC2D1B ZNF341 GRSF1 GTPBP6 WWTR1 SPTLC2 AMPD2 TNK2 DUSP5 XBP1 MTA1 NEIL1 P2RY13 NFE2L3 RNPC3 BORA EXD3 THSD4 TMEM168 GGTA1 PRPF31 CRYZL1 SENP6 PLD1 UBE2V2 EPHA4 ZSCAN30 SREBF1 HAMP DHODH CTC1 TMEM69 GTPBP2 PHETA2 CDK11B RGS18 RFXAP ADAMTS1 VSIR MAP1LC3A IDUA RNF31 FAM168A NUP43 SNAPIN MORN1 SLC12A7 ARHGEF39 PDCD1LG2 CRAMP1 ZNF335 AIFM1 TMEM259 SF3B5 ENG MT2A LRRFIP2 ECHDC3 DDX47 SH3RF3 GIMAP1-GIMAP5 SGSM2 MOCOS ABI3 CCNL2 GIMAP6 NSUN4 SH3TC1 RBSN SNX13 EXOSC8 TRPM2 COG2 OPRL1 RALGPS2 CSF3R LYSMD1 RBM18 UNC13D CCDC57 AANAT MEGF8 NHLRC2 CAPN3 ACVRL1 RAB11FIP3 ATAD2B MAST4 ZNF615 CD164 LRRC20 FEN1 FMNL1 SLCO4A1 ZFP41 TMEM176B TBC1D14 NUDT14 JAK3 CHKA FAAP20 LARGE1 MOSPD3 AGAP5 LAMC1 SLC7A6OS ATF6 HYAL2 ERLIN1 CASP8AP2 ACOX1 RSPRY1 C1QA TLR9 QSOX1 PCYOX1L CTLA4 PHPT1 TRMT1 ATP5PD ANKFY1 NPR2 PTPN4 PCNX2 GABPB2 TECPR1 PDCD11 LINS1 TACC3 SIGLEC7 BOD1L1 UQCC3 MRC1 BAZ2A ANAPC2 ELL EIF2S1 NME1 SHKBP1 PARP10 LMBR1L LEPROT EIF1AD EML2 GBP1 MVB12B EDEM2 TYK2 MARCHF2 DNAJB9 KDM5C TMEM176A MIB1 RASGRP2 SUGP1 SLC12A9 MLXIPL TNPO2 TRAP1 HEXIM2 CD40 NAA38 SYT17 SERPING1 PALB2 PARVB AP3M1 PDK1 CCM2 SEMA3G ALKBH1 MAST3 FOXK2 C1RL PHYKPL SP100 TRPV2 GRAMD1A PALD1 TMEM214 ZNF236 SLC7A11 EEF1E1 SETDB1 YJU2B C1QBP SBNO2 NPDC1 PPOX WDR3 OCRL COLGALT1 FRMD4A PFKFB2 HLX KLHL26 FSCN1 WDR59 NDRG2 HIVEP3 RYR1 DGKQ RNMT CD226 ZNF497 TCIRG1 CHD8 KBTBD11 ETV1 C1QC NELFE RASAL3 MPC2 TLN2 PRICKLE3 DNHD1 HACL1 BET1 MRPL36 RFX1 PPA1 PPM1F PIP5K1C ABCC2 PEX13 CSF2RB NRDC ACD LENG8 C19orf12 FAM111A ITPKC HDAC4 VARS2 BTN3A3 ZNF444 NOXA1 ARHGEF1 GSTM2 BTAF1 NEURL4 BET1L MIOS OXSM ADGRG5 NECTIN2 IL10RA SCYL3 C1orf35 PAOX SIGLEC9 BDH2 PLAT RPS6KA1 NHERF2 ARHGAP1 AOAH TMEM236 DNAH1 SLC39A6 EFHD2 LPIN3 CCNE1 NISCH TMEM163 PSRC1 RSKR PHC2 PIK3R6 TDRD9 HFE NUDT16 SDK1 COMT HDAC10 ZNF490 NPHP4 SLC11A1 ZC3H18 SF1 CSF1R SERINC5 CUL7 ZBED4 ARHGAP4 TET2 ZNF224 MEST ZNF593 ASXL1 PAXX ZNF862 SYMPK RHBDF2 ENTPD6 CYBC1 CCDC61 AP1G2 SNX19 SCRIB KIAA1671 GOLGA8A NAA25 SP140 DDA1 IRF3 TMEM86A PLB1 ZDHHC12 GPATCH11 OTUB1 GTF3C5 PKP4 FGD2 U2AF1L4 RUMY1 CDK9 PRDX5 IWS1 KDM4C PODXL2 CYP2D7 CARHSP1 STON2 EXOSC10 AGTPBP1 BTK CHD7 ITPR2 CDPF1 CUL9 IL15RA LAMA4 CTU2 TAP1 NCOA6 PMS1 NUDT4 CC2D1A CNTROB PTPMT1 GRIPAP1 FAM8A1 HCLS1 TMEM209 PI4KB TRMT61A CDK1 DTX3 SEC31B IGHMBP2 SLC8A1 CLASRP LSM11 LSS BIN1 CD33 SIPA1 LILRB3 SLC2A14 STXBP5 VPS53 SBF1 DUS3L CEP164 PUM1 PRIMPOL PSTPIP2 SLC12A4 MON1B USP53 SIN3B SORBS2 STX10 MAP3K8 DDX27 MARS2 ZNF621 ACAD11 EBNA1BP2 ARHGEF7 PPAN FN3KRP MCM3AP EML4 PCNX1 ARL4D FCGR3A GCN1 AMOT DHX38 RABL6 SMNDC1 STEAP4 FAAP100 TNFRSF1A PSMD6 KTI12 LMF2 SPSB3 PLEC ORC2 ERC2 TIMM8B ARHGAP12 SART3 MYO1G DHX58 FHIP2B ATG4B FBRSL1 XPC ZNF701 CPEB4 PPP1R3E PKD1 CHMP4A PODXL STK11IP FHIP2A MAPK8IP3 MYBBP1A PLEKHH1 NHERF1 ZNF516 NINJ2 ADGRF5 MAN2A2 DDOST PGD LMO2 DDX49 HSCB NECAB3 CST3 STARD9 CRISPLD2 LMLN TLE5 KANK3 WDFY3 NCDN RELCH AKNA RCOR3 ABR SHE CNN3 FAM114A1 FZR1 HLA-F KDM8 DZIP1L MINDY1 SPNS1 MBNL3 GZF1 C4orf33 ENO3 ZNF180 MAPRE3 IFI27 VAMP2 C9orf72 ARHGAP33 DAPK3 AIF1L NYNRIN TP53I13 LRPAP1 XKR8 RAI1 S1PR3 TEP1 ARMC10 PLEKHA5 PTPRE TYMP CLUH CDK2 NAT9 B3GALNT2 POLR2H PELP1 WDR17 SEC14L1 CABP4 SMARCA4 ZNF689 POP1 CASTOR2 MYO1F AKAP9 TNFRSF10B ATOSB TECPR2 MSTO1 FZD6 PDLIM1 NSMCE2 NASP CCNYL1 SELENOO FPR2 CEP250 SLC75A1 RHOBTB3 CKS2 TIMM44 PLAG1 SFSWAP NANP ANKRD36 TMC6 FANCI SEC16B ARHGAP27 SUN1 PLXNB2 IRF6 AGPAT3 PLK3 PUM3 UBE2M LZTS3 CLN3 ZSWIM8 FAM234B TMIGD3 MS4A4A GALK1 EXTL3 CACUL1 BICD2 THBS3 C4B IFT172 ABCB8 RUNX2 SLC19A1 MCRS1 RNF44 USP11 ELN ATP2B4 RFT1 ZNF346 CD163 BICD1 ARMH1 IRF1 ZW10 TBC1D15 FHAD1 RASSF2 CUL1 PPARD KMT2B ATXN7L2 POP7 PLCG1 LEMD2 ACAP3 LTBR TLDC2 ZNF496 PLCG2 HCAR2 EZH2 SLC38A10 SIGLEC14 SP140L PIP5K1A HERC5 PPFIA4 CD55 KIF3C ZNF397 ANKS3 LMNB1 ZNF674 ADGRG1 SLC25A12 PFAS CFAP20 ARAF OSTC DPP7 C2 NCAPH2 SETBP1 MUS81 GATD1 CCDC78 TSSC4 MIIP DNM2 EID3 NLN LZTR1 PABIR3 ESRRA GLI4 BCL3 ZDHHC8 REXO1 UVSSA GON4L COX18 GTF2A2 RRBP1 FASTKD1 CARD11 NRBP2 NAGA PEX16 CEP131 TSC2 GNG10 ABCC1 ZNF736 ADGRL4 ACSS1 PARN SERPINB9 RUSF1 SMCO4 PPP2R3B WWC2 KRI1 ADRB1 TDRD10 THTPA TMEM175 PHF11 TCF19 MAP3K6 VPS13A RELT CROCC TMEM94 TFCP2L1 POLR2J2 MAP6D1 CDK16 TVP23C KHNYN CSNK1G2 ATP8B3 PTPN2 ERAP2 INVS NUMB DTX2 FBXO41 DHPS TMEM63A ELP1 NKTR TAP2 C5AR2 THEMIS2 PPP1R35 MAP3K3 ABHD11 ARFIP2 ARHGAP45 RNF149 ARMH3 MORC2 NCKAP5L ITGA9 SEC13 EPM2AIP1 INTS3 BLTP2 THOC5 LGALS8 CDC42EP2 CENPC CTSA RRM2 PGBD4 LMF1 DLG5 STING1 ADAMTSL4 TPK1 LRCH4 RABEP2 MRPL27 HHEX MAP3K14 STK25 TNRC6B HHIPL1 SLC16A3 ZNF20 B3GAT3 N4BP2L1 PRELID1 MYH11 NEB LAP3 IFT140 RCE1 NOL6 JAZF1 ARGLU1 LGR4 ADAM15 DHX34 NHLRC3 MYO1C IL21R PCYT1A BROX TAB3 TRIM22 PRDM15 PGGHG IGSF21 DHDDS CNOT10 MBLAC2 CPSF1 PHF13 RRP36 SPNS2 WRAP53 AKAP17A TMEM11 EBI3 EBPL GEMIN7 FANCE DIAPH2 SH3PXD2B TTF2 PHOSPHO1 FOXRED1 CARD9 FASTKD4 ARHGAP39 ULK2 NSD1 ADGRE1 CSNK1E TTC21A ITGAM UTP14C LIMK2 IL17RC PLAC8 TINAGL1 SLC25A22 SCN1B D2HGDH PDZD2 SETD1B MYO7A CFAP184 SPATA13 SRGAP2 ITGA7 PEX5 GRAMD2B NTAQ1 SNAPC4 CDKN1A SRRM2 GEMIN2 CLEC4A TOP2A LIMS2 CIDEB AGAP9 GATAD2B AGER CLSTN3 SAFB SLF1 ITIH4 CCDC88B PNKD TMEM131 PARP6 IKBKE TUBGCP6 ULK3 COPS6 HEATR3 XYLT2 CEP76 CHRNE SLC25A28 KIFC2 TMEM234 NFYA RING1 MKNK2 TLR5 RNF144B SLC35H1 DPH2 POLR1B PRSS23 TLR2 SLC26A2 FANCA SRSF6 TMIGD2 ADAMTS4 TMC8 CIAO2B CIMAP1B PIDD1 LARS1 MOB3C STXBP2 FBXO5 PLA2G4B PRC1 CDK3 ZNF316 VCAN CAND2 ATN1 DCAF5 ULK1 PHRF1 ELP3 CLN6 ZNF432 SLFN5 MVB12A CYB561 ADGRE2 AP2A2 SLC2A1 KDM5B STAT6 HEATR5A CES1 IRAG2 TBX19 SRRM1 HDAC3 KCNK6 IL17RA RUFY3 RAMP3 ANK1 GNLY POLG2 RERE NT5C3B PLSCR1 GCA DOCK9 PPP2R1B VPS29 ZNF431 TPM1 SIRPB2 SLC11A2 DNAJC13 TMEM63C CIAO3 TBC1D16 SEMA4D PRMT7 NMI ADPGK ALG10B ARHGEF17 SHISA5 TRIM3 ATXN7L3 AGPAT2 GPR18 TTN CDH5 WDR70 HIGD1A MROH1 ARID1A IFT80 PNKP SPOCK2 IL4R ALS2 ANKS1A FBXL5 CD163L1 PKD2 MICAL3 IFITM2 RAB3IL1 TSEN34 LINGO3 ZNF778 TRMT13 PWP2 FCGR1A SETD7 SMAD4 CSAD NPEPL1 SMIM3 PYROXD2 FPR1 TPCN2 CSKMT AARSD1 TASL WLS SUGP2 AVIL VPS13B ACSS2 VILL PLCB2 HRH2 TUBGCP4 SMARCD3 TBC1D8

Column: 41467_2019_8976_MOESM10_ESM.xlsx-darkorange2-Unnamed_1
Caption: performed to detect the genes with the highest intramodular connectivity (called hubgenes; Supplementary Data **7**)  Supplementary Data 7
Genes (93): BNIP3L MORF4L2 MRPL18 ING1 EGLN3 STRADB OAZ1 FFAR3 SRP9 TMSB10 HPCAL1 TMEM51 EIF5A ZSWIM9 COMMD9 DPYD LYRM7 DDT BBIP1 LCMT2 ECSIT ZNF525 SNX16 ARL3 MXD1 NDUFB11 INF2 TATDN1 PSIP1 ATF5 SPP1 MIF RAD54B SH3BGRL3 PRDX3 KDM3A ARRDC3 ACTB PKM SOD1 UBC FGF11 ANOS1 HILPDA FSBP COL27A1 MPI CYP26A1 ARHGDIB DARS1 ADSS1 TALDO1 ZNF75A NEK7 PSMF1 ENO1 ARLN FAM162A MYOCD SPG21 ADM PGK1 TMEM140 PSAT1 GAPDH ZFP36L1 DACT3 NRARP GPI SLC6A8 C1S DLEU7 MT1G AARS1 ALDOA PARK7 ENO2 KDM4B SIRT2 PLIN2 ARF5 POFUT4 CXCR4 NDUFC1 KAT6B TGIF1 HNMT COA1 ABHD16B LDHA STC2 MRPL42 TPI1

Column: 41467_2019_8976_MOESM10_ESM.xlsx-darkseagreen4-Unnamed_1
Caption: performed to detect the genes with the highest intramodular connectivity (called hubgenes; Supplementary Data **7**)  Supplementary Data 7
Genes (61): AKAP1 OPA3 IL27RA CFAP418 RPS6KL1 INSIG1 SLC2A3 FDFT1 PEX10 PIGM HMGCS1 GRIK5 STARD4 KRR1 ETAA1 ACYP2 H2AC18 CNNM4 CLDN5 STYX SCAMP2 HMGCR UTRN BBX HCFC1 DNM1L DIPK2A H1-2 KRIT1 NFATC2IP H2AC19 TARBP1 KMT5A MOSPD1 CDK5 AASS FADS2 KCTD13 PPARGC1B THAP3 MAGT1 SYAP1 TBL1XR1 MTM1 HCK PLS1 BLTP3A PANK1 MCM8 NFIB SLC35A2 ZNF441 WDFY2 SFXN1 RNF41 CLPTM1L MSMO1 SQLE NOSTRIN FLT1 FADS1

Column: 41467_2019_8976_MOESM10_ESM.xlsx-grey-Unnamed_1
Caption: performed to detect the genes with the highest intramodular connectivity (called hubgenes; Supplementary Data **7**)  Supplementary Data 7
Genes (477): ANKRD12 ECT2 TM9SF1 TBC1D3E NPIPB4 DLG1 TMEM14A APOBEC3F GPR75-ASB3 UBN1 UCHL3 KBTBD7 PRKAB1 NUTF2 NAA35 PFDN4 IL4I1 FMC1-LUC7L2 MED29 RNF115 USP10 SLFN11 DPM1 TRAK2 COA4 PCDHGB5 PDE3A NPIPA8 BACE2 WWOX GATC SCLY PGAP2 SMYD5 IKZF4 COL7A1 WDR55 NRBF2 FBXO38 SCAP SEPTIN9 ANGEL2 CUEDC2 ATF1 NOMO1 LYPLA1 TMEM37 SCIMP NPIPA7 PDCD6 B4GALT7 RAB11FIP4 ZNF585A RFX5 TRIM23 MRPS7 CCDC7 OTULIN SLC24A1 IQCE PHTF1 RGS12 CKLF SNRNP48 FNDC3A NKIRAS2 PMM1 USP7 STX7 WDR43 MRPS5 SMIM12 CCDC124 MICU1 NUP54 SUCO HDGF RRM1 MEMO1 CDC37 STAC3 FANCM KXD1 TCP11L2 KIFBP CEP57 ZNF10 AKAP8L NUDT13 ANKRD36B SERPINH1 NUTM2D SLC66A1 MERTK FNTB CHEK2 ZNF134 MRPL46 ARL10 CDC50A CHEK1 RCOR1 THNSL1 DHX57 XIAP CILK1 EMG1 RER1 SAGE1 RBFOX2 BEND3 FAM167B EXOC7 RBM26 ADAM8 BICRA PTCH1 RGMB NTS SMIM19 GSTT2B FUNDC1 SLC35A4 LARS2 CDK18 TCFL5 ATP5MF-PTCD1 ANP32A NOP9 DHRS7 CRIPT PDE3B CPQ HCFC1R1 METTL15 KIF2A ADORA2A UCK1 PNPLA6 HPSE SAMD4A BCL9 FAHD2A ALKBH6 CASP8 PRORP ZNF707 ACAD9 LRRC37A2 WDR5 AGAP1 KDM3B IFT38 PKDCC ALG8 TUT4 THAP12 RBM47 B3GALT6 COG6 ACP3 GNAI3 BCR IRF2BP1 CMC1 ZNF267 KIAA0586 AGPAT1 PIGY MALSU1 SLC35A1 HOXA5 CLTA CTDP1 PRELID3B RMND1 ZBTB35 TBC1D3I NADK FGL2 MARCHF6 PPP6R3 UBE2Z MAPK1 VPS72 ERCC6L2 ST3GAL3 NUDCD3 TARS2 ERGIC3 EEFSEC ABCB10 SMPDL3A RTL6 HPS5 PAN3 VAMP8 IL33R NUDCD1 TTF1 C19orf25 UBLCP1 FRA10AC1 ANKLE2 COASY ORMDL3 SRP19 PDCD10 TGFB1I1 CRY2 ZBTB11 PPP1R3B TICAM1 KCNE3 ZBED8L UCK2 DNAJA3 UCP2 MTMR6 CLSTN1 PROSER1 TBC1D3K COMMD5 CACNA1C CPE LACTB2 ARHGAP19 VCF2 KPTN POLDIP2 METTL18 CPEB3 DUSP19 ZNF268 SLC66A2 ZNF33B SPTSSA ZC3HC1 ADNP2 RAB9A TMEM181 LDAF1 GPATCH2 AGBL5 GRIP2 UBE2L6 SCHIP1 BEX4 RGPD5 MIF4GD PYURF ACP5 ZHX3 CISD2 ANKRD26 SMIM7 EFNB2 CHURC1-FNTB TEF FBXO7 ORC5 RCC1 METTL25 DENR HIC2 USP8 ZBTB46 AFG3L2 ESR1 NKAP ATP10A LAPTM4B SAP30L PHLDA3 PBLD GIMAP5 POLR2D CPTP TBC1D10B NMT1 PHLDA2 RAB6B ADGRE5 TMEM63B TMEM156 ZNF638 COMMD7 DMXL1 PEX6 TPM4 DDX59 WHAMM RUVBL2 FAM91A1 PDCD5 EMP3 ZC2HC1C ECPAS TSR1 ZNF708 KIF3A PSMD14 TMEM39B CHID1 LSM12 HSD17B4 NAV1 APOD EMC6 ZNF696 PLLP TRMT2B ZNF888 SPHK1 TTYH3 GPRC5A EVI5 TRIM24 BTBD9 ENTPD7 BRPF1 PPP4R3A ZNF548 EXD2 DUS4L ESAM PLCL2 FAM216A SAPCD1 ZNF304 ILKAP SOCS7 NOAZFP NOLC1 QTRT2 SERGEF RHBDD2 TMEM42 TBPL1 TIPE2 ACTA2 ERGIC2 NDUFAF2 MED6 TMEM184B GTF2H5 POLL BRAF FYCO1 GBA1 PARM1 CNOT4 NUCB1 CD22 PDE5A PPP1R9B DDAH2 TADA1 ABHD5 LMBRD2 DPY30 FRG1 PCK1 NADK2 CNOT7 GUCY1B1 ISOC2 DCAF4 CCDC134 TMEM60 ARMH4 SFMBT1 NCBP2AS2 PGBD2 ZBTB7B UBOX5 CEP43 CEBPE YIPF6 TSEN15 ATP23 ZNF319 TRIM39 TMED7-TICAM2 BAG5 HECTD1 UBE2D2 APH1B ASMTL CAMK2G CSTF3 ARMC5 ZFP28 LASP1NB CECR2 PRKAB2 NDUFAF1 MYNN SPOP FDXACB1 MAP2K6 MRM1 EVI5L GPRC5C TMEM229B WASHC3 DLAT DIS3 KLHDC10 PIGC PAFAH2 TOP1 KLHDC2 LETMD1 RPS26 EXPH5 ARL8A NRP1 SYT11 ARHGEF18 FBXW7 PIGR SLC25A42 C18orf54 RBM45 KLHL25 GRAMD4 EMC3 TMEM25 TJP1 ARVCF KCNQ3 MIEF1 NCMAP TMEM203 CCDC39 SLC25A26 SPCS1 NSUN5 GJC1 ZNF239 ABCC6 NAA50 MSH2 MSH6 MTNAP1 TOPORS NDUFS4 RNGTT KCTD9 CTPS2 MRPS15 RADIL TGFBR1 CADPS2 STRN3 PNPLA7 PGM1 ZNRF3 NUBP1 CAMKK1 MKRN1 CELF6 GDF11 ARSG TARS3 CPAP HMOX2 RTL10 ZNF664 DNAJB12 TDRP GRAP USP49 PPM1B RRP15 ZFAND6

Column: 41467_2019_8976_MOESM10_ESM.xlsx-purple-Unnamed_1
Caption: performed to detect the genes with the highest intramodular connectivity (called hubgenes; Supplementary Data **7**)  Supplementary Data 7
Genes (371): SIK3 AK4 ASNS MED27 CTSC NDUFAF4 AIMP1 MORC3 HIP1R R3HCC1L PIGW MAZ PLCB4 ITGA8 RPUSD2 DVL3 ANKRA2 ACP2 ARPC5L FNBP1 TUBA4A TPBG EDNRB PRSS53 VEZT MMRN2 MTR DIPK1A ATAD3B CYP2R1 SUDS3 TMED3 FYRD1 CASP9 PLEKHA8 FAM50A ZNF529 AZI2 ZNF484 NDUFB7 JRKL MTRR MED25 MNMIP1 CHMP5 RAN METTL5 MXD3 SLC39A8 SIKE1 HRAS ERO1A FCRL5 SMN2 CEBPZOS NPRL2 ZNF821 ANKZF1 PRPF39 DMPK NREP MAFK ZNF266 ZNF587 NABP1 HELZ2 ASCC2 GCNT1 MAD2L1BP TTC33 PRR14 TRAF3 FXN WDR5B STN1 PAQR7 CHST15 ACKR2 MZB1 TRAFD1 VDR NSMCE3 PRXL2B LILRB5 CREB3L4 NOL7 NELFB SIGIRR ST6GALNAC4 TIMMDC1 DYNLT1 PDHX BAD PARP3 CH25H IFI6 ACYP1 ACTR1B FBXO46 ZNF658 BCKDK UBA6 NPAT SF3A2 DMAC1 METTL26 PEAR1 HSH2D LRR1 RINL TEKTIP1 ST6GALNAC1 MARCO NFU1 SLC25A37 WRAP73 HLA-B SOWAHD COP1 DGCR6L TSNAX CLPX PAK1IP1 EXTL2 DHRS7B BLVRA LEO1 TIGD1 MYRIP EID2 MYO19 LPP IKBIP ZHX2 SSR3 PCBP3 MYCBP ATP5PF TBX3 HARS1 ITGAE MT1X NPNT CNN1 ELOF1 POLH ING2 TRMT11 SLTM TBC1D30 CELSR3 FAM20A PARVG H2AJ ITPR3 CALCRL SLC41A2 EIF2B4 JCHAIN CLCN2 FBH1 CCDC6 TXNDC5 ZMPSTE24 MYH7B GOLGA8N MICALL2 CHAC2 CXXC1 PSMA3 SEL1L3 CHCHD1 DCAF11 PPP1R16A TNFSF14 EPOR ALG9 GRK5 CHERP CLEC10A DMXL2 MYH3 TTC9C GGCX S1PR1 LATS1 DDHD1 RBCK1 NUDT18 EOGT ZP3 BLOC1S3 EHD2 CCDC163 GTF2F2 MMP17 YIF1B ZNF528 TBX18 SSR4 GMPPB SNRPD1 B3GNT2 DTYMK KLHL23 PGM3 PSMB8 CXADR CETN3 C1QTNF1 CLCC1 PLN SLC16A14 ATP5MC1 CCR2 KIF11 TXN TBCA ABRACL EMSY UBE2V1 GBP4 DIPK1B EIF4EBP3 ZNF318 TRIOBP ABCB6 SUB1 TMEM126B C8orf76 SLC48A1 DNTTIP1 POPDC2 CCDC142 DFFB THAP6 PRDX2 ZNF799 FASTK KIAA0319L CHMP2A PHAF1 DENND10 SIGLEC11 ZFP1 SIGLEC16 ZNF583 CHPF PDCL3 C11orf96 CLEC14A PKN3 TNFAIP8L2-SCNM1 TIGD2 CACNA1H NSDHL CDC16 FAM133B ERBB2 IDH3B REX1BD RNF25 ZNG1A KBTBD6 TNFSF8 NTAN1 CD1C CINP SEPTIN1 MYL9 TCF3 SLC35E3 NOTCH4 RUNDC3B CLEC3B SFXN5 ARHGEF15 C22orf39 TXNL4B COBLL1 IGSF8 CREBZF LRP6 DEGS1 TRIAP1 DAP PTRH2 PPIP5K2 MCM9 SDC1 PAIP1 MRPS16 COPG1 KATNIP ZNF823 MDK PPP1R3C LIMA1 SNX20 THNSL2 SIRPB1 PDZD4 EFEMP2 DCN MKS1 RNF113A FBXL12 LY6E FIBP TMEM120B CALU EAF2 TOP6BL BCAM CHPF2 STX18 MYLK CLCN4 CNPY4 LSM5 NSUN2 MFF UTP11 WDSUB1 NAXD TST CHCHD2 SULF2 CD79A RIC1 RAB17 C1orf159 ZNF749 GOLM1 C1GALT1 PJVK PFKFB4 PEX39 ZNF300 CCDC24 GTF3C1 PSMC4 AHCYL2 GALNT18 HLA-DOB ARMC8 ANTXR1 ZNF691 CDC34 CASKIN2 DNPEP LILRB1 TIMM10B HABP4 SUSD5 CD209 FRY BRWD3 MISFA GPIHBP1 PGAM1 CABYR MSANTD3 CAV1 KANSL3 CEMIP ISY1-RAB43 THADA LPAR6 CHCHD5 USP48
